Paper: PMC12107922
Gene lists read by software from the paper's tables and supplementary files (Rummagene). Names were converted to human gene symbols, whatever the organism studied; row order is not kept.

Column: 13567_2025_1541_MOESM1_ESM.docx-0-Gene
Genes (7): IL10, IL13, IL6, RPL13, TBP, TLR3, TLR4
